Gene lists read by software from the paper's tables and supplementary files (Rummagene). Names were converted to human gene symbols, whatever the organism studied; row order is not kept.

Genes (160): HSPD1 APLNR AGTR1 NFE2L2 ATP2A2 CD36 MIF HP ADIPOQ SPP1 TFR2 GADD45A LPA SOCS1 MT2A S1PR1 IGF1R MAPK14 RBP4 MGP PPARG ELAVL1 FCGRT TF UROD NR1H2 APOO MMP7 PDK4 DPP4 KCNH2 TXN2 ACO1 HBB AGT SERPINE1 SLC5A2 SERPINA1 HSPE1 CP MAOA HLA-B BDKRB1 RBFOX2 S1PR3 PPARA CAMK2G SLC11A2 HBA1 INHBA CYP2J2 EDNRA RLN3 HAMP MTTP KLK1 B2M HSFX1 GNAQ IGF1 ACE NOD1 SOCS3 MAPK8 STK11 SLC9C1 PON1 SLC9A1 TXNIP SRXN1 PRKAA1 BDKRB2 FN1 FTH1 VIPR1 KNG1 IREB2 CA1 MYH7 FXN PIM1 BMP6 GJA1 MMP2 EDN2 HJV CCN2 MYL9 CCL2 NR1H3 ATP7B EDN1 HMGCR TFRC RLN2 LPL ALDH9A1 NDUFS4 SOD1 MR1 TOR2A DUSP1 CAMK2D ATP2A3 BECN1 NPPB CRP TMPRSS6 NOTCH2 HDAC1 BDNF CDKN2A TXN TP53 TNFRSF11B AKR1B1 ITGA11 CYBRD1 PRKCB TNF BRAP RHOA ESRRA SOD2 FTL AGER CSF3 INS GRK2 IL1B KL PROC SLC5A1 YWHAQ SLC2A4 HEPH LEP RGS4 ESRRG FOXO1 ANGPTL4 TLR4 ICAM1 TNFSF11 HFE HMOX1 AHSG RETN SIRT1 TERF2IP BMP2 APOB NOS1 NOS3 SLC40A1 CA2 CAT APLN KEAP1 ETS1
Column: 8260703.f2.xlsx-Sheet1-Table_S2_Diabetic_Cardiomyopathy_Genes
Caption: Table S2: diabetic cardiomyopathy genes  Click here for additional data file

Genes (439): HADH CDA MMP12 FABP5 EPHA2 ISG20 LDHB SRM TGFBR1 WARS1 GNPDA2 AKR1C2 ARL5B TRAPPC3 PYGL MMP9 ESRRG PRDX2 CDC42 DHODH ITPKA HINT1 IMPA1 HDAC8 ADAM17 PTPN1 PADI4 MMP7 BTK CPB1 SNRPA NOS3 DPP4 RAB9B CLK1 MTAP INSR GLRX DPEP1 ADH1C RAB11A ME2 ARF1 GALK1 FAP CLEC4M VDR ARHGAP1 CTSD AMY1C PTK2 CFD BHMT SYK FCAR F11 BMP7 RBP4 BST1 ACE2 PSAP AK1 GLTP DHFR HEXB QPCT AKT2 PAPSS1 MAP2K1 SEC14L2 BCL2L1 AKR1C1 GSTZ1 REG1A RARB RNASE3 NR1I3 PDPK1 GLO1 SERPINA1 FKBP1B PRKCQ PPP5C APOA2 IMPDH2 PARP1 PMS2 AMY1B F2 PPARA OTC NR1I2 HSD17B11 PPIA UMPS RNASE2 CTSG NUDT9 MAPK8 BRAF EGFR CTSF SULT1E1 IGF1R ADAM33 DUSP6 NCS1 ALAD HMGCR CLC CALM3 RTN4R TTPA DDX6 PPARG HSP90AB1 MMP16 LCN2 TK1 G6PD PNPO ICAM2 PCTP CSK CRABP2 GPI RAF1 MMP8 PLAU NR1H3 ESR2 F10 HNMT CRYZ PDE5A TNK2 SIRT5 DOT1L ATOX1 EPHX2 PCK1 APAF1 MAPK10 NT5M GBA1 AGXT TREM1 AR CBS ABL1 CLIC1 ITK DUT MET BAG1 HSPA1A IMPDH1 BMP2 LGALS3 MAPK12 SULT2A1 PCMT1 GCDH SORD RARA RND3 UAP1 DCXR MAPK14 PAH ACE TGM2 MDM2 ERBB4 C1S FKBP1A HSPA8 RAP2A ANG PGF GCK CA12 AMY1A SELP SELE CTSK LCK CTSV TAP1 REN APRT ST14 AURKA LGALS7 TYMP FGFR2 MMP2 RXRB PRDX5 THRA NQO1 IGF1 ITGAL SHMT1 APCS GSK3B NNT LGALS2 FNTA FABP4 TGM3 PIK3R1 ARF4 GMPR FABP6 PAK6 PLA2G2A RAB5A ESR1 MIF HCK NMNAT1 CBR1 FGG AHCY JAK2 ABO CA1 CTNNA1 TPH1 TNNC1 CDK5R1 MAPK1 CD1A B3GAT1 PLG HPRT1 PTPN11 ADK XIAP BLVRB HSD17B1 PPP1CC FKBP3 IL2 NR1H2 SPR SRC CALM2 DTYMK PAK5 GSTM1 MMP1 CA2 PFKFB1 IVD CFB CD209 OAT PLA2G10 AKR1B1 ARL5A MMP13 GRB2 RAC2 GC CASP1 NR3C1 AKR1C3 BACE1 CAT PIK3CG BPI F7 CASP3 HRAS DCK STS CCNA2 FABP3 GSTT2 GSTA1 ALDH2 ARG2 PROCR GNPDA1 HPGDS HSD11B1 GSR GSS AMD1 PPARD CSNK2A1 GSTA3 CTSB CDK6 FOLH1 NME2 NR1H4 PNP KDR RHOA THRB SULT1A1 CANT1 SETD7 SOD2 ACP3 FABP7 BIRC7 AZGP1 RAN CYP2C8 CHIT1 ARSA NQO2 ADAMTS4 TPI1 GSTO1 TYMS GMPR2 FECH STAT1 SDS CDK2 ANXA5 ARG1 CSNK1G2 GSTP1 ZAP70 MAOB RNASEL CTSS MAPKAPK2 BCAT2 PIM1 SHBG JAK3 GALE HNF4G SPARC C8G C1R HK1 TEK PSPH HAGH LSS KYAT1 ADH1B ACAT1 CYP19A1 SULT2B1 WAS NPR3 AMY2A ALDOA CALM1 HMOX1 CRAT YARS1 GP1BA PPCDC CYP2C9 CES1 PDE3B RFK DAPK1 PLEKHA4 RARG ELANE PGR MAOA CHEK1 FGF1 PLAT PDE4B GART LTF CASP7 RORA PDK2 PITPNA MMP3 HSP90AA1 PDE4D DDX39B KAT2B LTA4H CDK7 S100A9 TGFB2 CCL5 HPN PRKACA KIT TPSB2 CMA1 MME ALB AKT1 RXRA CTSL PDHB BCHE GSTM2 EIF4E FGFR1 KIF11 EPHB4 RAB9A TGFBR2 MAN1B1 RIDA FDPS UCK2 NR3C2 METAP2 NDST1 PLK1 TTR GATM AVP CCNT1 NOS2 PKLR ATIC KMT5A LYZ GM2A DCPS METAP1 RHEB PNMT RAC1 ACADM CLPP MTHFD1 EEA1
Column: 8260703.f1.xlsx-Sheet1-Unnamed_1
Caption: Table S1: compound targets for each compound  Click here for additional data file

Paper: PMC7591987
